Paper: PMC2765071
Gene lists read by software from the paper's tables and supplementary files (Rummagene). Names were converted to human gene symbols, whatever the organism studied; row order is not kept.

Column: pone.0007641.s012.doc-0-Gene_Name
Caption: annealing for 30 s, and 72°C for 30 s. Other conditions are provided in **Table S6**  PCR Primers and PCR Conditions(0.06 MB DOC)  Click here for additional data file
Genes (15): ACOX1 ADRB2 CREBBP FOXA1 GAPDH HEXB ITGA4 KHK KLF6 PRDM16 PTGS1 RUNX1 SAMD4A SMARCA5 ZFX
